Paper: PMC11993131
Source: Rummagene, which extracts columns of genes from supplementary tables. Genes are given as human symbols even where the study used another organism, and not in the table's order.

Column: iovs-66-4-23.nxml-Table_1-Gene
Genes (21): ACO2, BOLA1, BOLA2, BOLA3, CISD3, FDX1, FDX2, FXN, GLRX, GLRX3, GLRX5, GRPEL1, HSPA9, ISCA1, ISCA2, ISCU, LYRM4, MFN2, NFS1, NFU1, PCBP1
